Paper: PMC6066910 (part 2 of 3)
Source: Rummagene, which extracts columns of genes from supplementary tables. Genes are given as human symbols even where the study used another organism, and not in the table's order.

Column: mmc2.xlsx-HEiG2posiSecD1ND_iG2posiSecD1DX-ID
Caption: Data S1. Genes Differentially Expressed in iG2+/+ and iG2−/− HE, Non-HE, and CD43+ Cells
Genes (1432): A2M ABCA1 ABCA5 ABCC4 ABHD2 ABI3 ABL2 ABLIM3 ABRACL ABTB2 ACAD11 ACAP1 ACO2 ACSF3 ACSS3 ACVR2A ACVRL1 ACY1 ADAM12 ADAM19 ADAMTS1 ADAMTS3 ADAMTS4 ADAMTS9 ADCY7 ADD2 ADD3 ADGRE2 ADGRF5 ADGRL2 ADGRL4 ADISSP ADM ADORA1 ADPRS ADRA2A AFAP1L1 AFF1 AGAP1 AGER AGFG2 AGPAT2 AGTRAP AHI1 AHR AIF1 AKAP19 AKR1C1 AKTIP ALDH2 ALDH4A1 ALG6 ALG9 ALOX15 AMMECR1 AMOT AMOTL1 AMT ANGPT2 ANGPTL2 ANKRD1 ANKRD18B ANO4 ANXA2 AP1S2 AP3S1 APBB2 APCDD1 APH1B APLN APLNR APOBEC3B APOBEC3C APOBEC3G APOE APOLD1 AQP1 ARAP1 ARF5 ARFIP2 ARHGAP12 ARHGAP26 ARHGAP28 ARHGAP29 ARHGAP45 ARHGEF15 ARHGEF17 ARHGEF25 ARHGEF26 ARHGEF6 ARL4C ARPIN-AP3S2 ARRDC2 ARRDC4 ART4 ASB13 ASIC1 ASIC4 ASMTL ATF3 ATF7 ATIC ATP11C ATP1B1 ATP2A3 ATP2B4 ATP5MF-PTCD1 ATP6V0E1 ATP8B1 AUTS2 AXIN1 AXL B3GALNT1 B4GALT1 B4GALT5 B9D1 BAALC BASP1 BCL10 BCL2 BCL6B BDH1 BEX1 BEX2 BIN3 BIVM-ERCC5 BKGD BLCAP BLOC1S3 BLTP3A BMP4 BMP6 BMPER BMPR2 BRCA1 BRI3 BST1 BTBD3 BTG1 BTK C11orf21 C12orf75 C1orf115 C1orf122 C1orf54 C4A CALB2 CALCRL CALHM4 CALHM5 CALM1 CAMK2D CAMSAP2 CARHSP1 CARMIL1 CASK CASZ1 CAV1 CAV2 CAVIN3 CBFA2T3 CBL CBLN1 CBS CCDC18 CCDC28B CCDC57 CCDC66 CCDC69 CCDC71L CCDC74A CCDC80 CCDC85A CCDC85B CCDC86 CCN1 CCN2 CCNG2 CCNJL CCNYL1 CCR4 CCRL2 CD200 CD200R1 CD226 CD300LG CD33 CD34 CD40 CD59 CD9 CD93 CD99 CDC42EP4 CDC50A CDH11 CDH13 CDH2 CDK17 CDK2AP1 CDK3 CDS2 CEACAM21 CENPF CEP112 CES1 CFAP298 CFAP45 CGN CHAF1B CHST1 CHST12 CHST15 CHST3 CHST7 CHST9 CKB CLCN7 CLDN10 CLDN5 CLDN7 CLDND1 CLEC14A CLEC1A CLEC1B CLIC4 CLIP3 CLOCK CLU CLUH CMTM3 CNEP1R1 CNIH3 CNKSR3 CNPY4 COA7 COG1 COL13A1 COL15A1 COL1A1 COL5A2 COL6A3 COLEC10 COLEC12 COLGALT1 COQ9 CORO7 CORO7-PAM16 COX8A CPEB2 CPED1 CPM CPQ CPT1C CPVL CPXM2 CRACR2A CREG1 CRIM1 CRMP1 CRTAC1 CRYM CSGALNACT1 CSTB CTHRC1 CTNNBIP1 CTSV CXCL5 CXCR4 CYC1 CYFIP2 CYP2R1 DCBLD1 DCLK2 DDIT4 DDR1 DDX49 DEF6 DEGS1 DENND11 DENND2A DENND2B DENND3 DEPP1 DERL2 DGKB DHRS4L2 DHX30 DHX35 DIAPH2 DIO3 DIPK2B DISC1 DKK3 DLC1 DLG4 DLGAP4 DLL4 DMTN DNAAF4 DNAAF9 DNAJA3 DNAJB2 DNAJB5 DNPH1 DOCK11 DOCK2 DOCK4 DOCK6 DOCK9 DOK1 DPF3 DPH1 DPH7 DPP7 DPPA4 DPYSL2 DRAM2 DSC2 DSP DUSP1 DUSP18 DUSP4 DUSP5 DUSP6 DUSP7 DYRK4 ECM1 ECSCR ECSIT EDIL3 EDN1 EEF2 EEF2KMT EFCAB14 EFHC2 EFNA1 EFNB2 EGFLAM EGLN1 EGLN3 EGR1 EHBP1L1 EHD4 EIF2D ELF4 ELFN1 ELK3 ELL2 EMB EMCN EMILIN1 EML2 EMP1 EMX1 ENG ENO2 ENTPD1 EOGT EPAS1 EPB41L3 EPCAM EPHB1 EPHX2 EPPIN ERCC6L2 ERG ERG28 ERGIC1 ERRFI1 ESM1 ETFB ETFBKMT ETS1 ETS2 ETV5 EVA1A EXOC6B EXOSC4 EXOSC5 EXOSC6 F3 F8A1 FAABTP FAH FAM107B FAM110A FAM117A FAM124B FAM162A FAM174B FAM184A FAM20B FAM20C FAM216A FAM219A FAM219B FAM234B FAM241A FAM89A FAM8A1 FAN1 FARP1 FARSA FAXDC2 FBF1 FBLIM1 FBLN2 FBXL7 FBXO33 FCER1G FCHO2 FCN3 FDX1 FDXR FEZ1 FGD4 FGF12 FGF13 FGFBP3 FGFR3 FGFR4 FHIP2A FHL2 FIBIN FIGNL2 FILIP1 FKBP1A FLRT3 FMNL2 FN1 FNBP1 FOXC1 FOXP4 FRMD3 FRMD6 FXYD6 FYRD1 FZD4 FZD5 FZD6 G6PD GAB1 GABARAPL1 GABRQ GAD1 GALC GALNT10 GALNT18 GALNT5 GAP43 GAPT GARIN1B GARRE1 GART GAS2L3 GASK1B GATA1 GATA2 GATA6 GBGT1 GBP4 GCDH GCH1 GDPD5 GEMIN4 GFI1 GFI1B GIMAP4 GIMAP6 GIMAP8 GINS2 GIPR GJA1 GJA4 GLB1L2 GLP1R GNA14 GNG2 GOLGA6L10 GOLT1B GOT1 GP1BA GPC6 GPM6B GPR161 GPR4 GPR75 GPRASP1 GPX1 GPX8 GRAP2 GRB10 GRIK5 GRK5 GRK6 GSDMD GSE1 GSN GSPT2 GSS GSTA2 GSTM4 GSTZ1 GTF2H2 GTF2H2C GTF2IRD1 GTPBP1 GTPBP8 GULP1 GYPA GYPE GZMA HBE1 HBEGF HDAC9 HDDC2 HDDC3 HEBP1 HECA HECW2 HERPUD1 HERPUD2 HEY1 HEY2 HGSNAT HINT1 HIP1R HLA-DPB1 HLTF HLX HMGA2 HMMR HNRNPH2 HOMER3 HOOK3 HOPX HPGD HS3ST1 HS6ST1 HS6ST2 HSPA12B HSPA9 HSPB1 HSPB8 HSPG2 HTRA1 HUNK HVCN1 IARS1 ICAM3 ID1 ID3 IDS IFFO2 IFI16 IFITM1 IFT74 IGFBP1 IGFBP3 IGFBP5 IGFBP6 IGSF3 IKZF1 IL17RA IL17RD IL27RA IL32 IL3RA ILDR2 IMPDH1 INKA2 INPP1 INPP5A INSYN2B INVS IPO4 IQCJ-SCHIP1 IQSEC2 IRF2 ISOC2 ISYNA1 ITGA1 ITGA2 ITGA2B ITGA6 ITGAV ITGB3 ITM2B ITPR1 ITPRIPL2 JADE2 JAG1 JAG2 JAKMIP2 JAZF1 JCAD JRK JUN KANK1 KANK3 KBTBD11 KCNA5 KCNA6 KCNC4 KCNH2 KCNJ2 KCNN2 KDELR2 KDM7A KEL KHK KIAA1217 KIF26A KIF5C KIF7 KIFC3 KITLG KIZ KL KLC4 KLF1 KLF11 KLF2 KLF5 KLF6 KLF7 KLHL23 KLHL24 KLHL3 KLHL4 KNSTRN KRABD3 KRI1 KRTCAP2 LAMA1 LAMA4 LAMA5 LAMP2 LAP3 LAPTM4A LBH LCLAT1 LCORL LDB2 LDLRAD2 LEF1 LEMD2 LEPROTL1 LFNG LGALS1 LGMN LIFR LIMCH1 LIPG LMO4 LONP1 LPAR6 LPL LPP LRATD1 LRIG3 LRP11 LRP5 LRRC4 LRRC4B LRRC70 LRRC8C LRRCC1 LRRN2 LSR LXN LY6E LY6G6D LY6G6F LYPLA1 MAF MAML2 MAMLD1 MAN1C1 MAP1A MAP1B MAP2K1 MAP2K6 MAP3K5 MAP3K7CL MAP4K3 MAPK1 MAPK11 MAPKAPK3 MAPRE2 MAPRE3 MARCHF4 MARCKS MARCKSL1 MAST4 MBNL2 MBP MCCC1 MCM2 MCM6 MDFI MDK MECOM MED11 MEF2C MEX3C MEX3D MFAP2 MFSD2A MGAT3 MGAT5B MGST3 MICAL2 MICOS10-NBL1 MICU3 MID1 MIDEAS MIF MIGA1 MITF MLANA MLF1 MLLT11 MLLT3 MMP1 MMP15 MMRN2 MND1 MNS1 MOSMO MPST MPZL1 MRAP2 MRI1 MRPL12 MRPL14 MRPL16 MRPL2 MRPL21 MRPL23 MRPS25 MRPS31 MRPS9 MSANTD2 MSMO1 MSRB3 MT2A MTHFD1 MTHFD2 MTHFD2L MTIF2 MTMR6 MTMR9 MTPN MYADM MYB MYBBP1A MYC MYCL MYH6 MYL4 MYLK3 MYO10 MYO18B MYO19 MYO1B MYO1D MYO1E MYO6 MYO7A MYOG MYORG MYOZ2 MYRF N4BP3 NAA30 NANOS1 NAP1L3 NAP1L5 NBPF10 NBPF4 NCALD NCAPD3 NCR3LG1 NDFIP1 NDN NDRG1 NDST1 NECTIN3 NEFL NEK3 NEO1 NEXN NFATC1 NFATC4 NFE2 NFIB NFKB2 NHERF2 NHSL1 NIBAN2 NID2 NIPA1 NIPSNAP3B NIT2 NLGN4X NME1-NME2 NMRK1 NNAT NOB1 NOD1 NOLC1 NOP14 NOP16 NOS2 NOSTRIN NOTCH4 NOX4 NPC2 NPDC1 NPR2 NPTN NQO1 NR2F2 NR5A2 NRARP NRAS NRCAM NREP NRG1 NRGN NRP1 NT5E NTRK1 NTS NUP210 NXF3 OAZ2 OBSCN OBSL1 ODC1 OIT3 OLFM2 OLFML3 OPN5 OPTN OSBPL10 OSBPL6 OSTF1 OTUD1 OXNAD1 P2RX1 P3H2 P4HTM PA2G4 PABPC1L PABPC4 PAK6 PALD1 PALM2AKAP2 PARD3 PARD3B PARP1 PARP14 PBK PCBP4 PCDH1 PCDH12 PCDH17 PCDHB10 PCDHB14 PCDHB8 PCDHGB6 PCDHGB7 PCK2 PCYT1B PDE4B PDE8A PDGFB PDGFC PDGFD PDGFRB PDP1 PDZD2 PDZD8 PECAM1 PEG10 PERP PEX16 PFKFB2 PFKFB4 PGF PGM2L1 PHF10 PHLDB2 PHOSPHO2-KLHL23 PIBF1 PIEZO2 PIK3CB PIM1 PIM3 PIP4K2C PKDCC PKIG PKMYT1 PLA2G3 PLA2G6 PLAU PLCB2 PLCB4 PLCL1 PLCL2 PLD1 PLEK2 PLEKHA1 PLEKHA4 PLEKHA7 PLEKHG1 PLEKHG3 PLK2 PLPP1 PLPP3 PLTP PLVAP PLXNA2 PMEPA1 PMP22 PMS2 PNMA8A PNRC1 POC1B-GALNT4 PODXL POLR1E POLR3B POLR3E PON2 POPDC1 POPDC3 PPAN PPARGC1B PPFIA3 PPFIBP2 PPM1H PPP1R13B PPP1R14C PRAG1 PRCC PRCP PRDM1 PRDX2 PREX1 PREX2 PRICKLE1 PRKAR1B PRKCA PRKCB PRKCD PRKCH PRKCQ PRND PRPF40B PRR13 PRSS23 PRUNE2 PSD4 PSMB10 PSME1 PTCD1 PTCHD4 PTGES2 PTGS1 PTK2B PTMS PTPDC1 PTPN13 PTPN6 PTPN7 PTPRK PTPRM PXDC1 QPCT RAB27B RAB2A RAB33B RAB3D RAB5B RABIF RABL2A RAC2 RAD50 RALA RALB RAMP2 RAPGEF1 RAPGEF2 RAPGEF4 RAPH1 RARG RASAL2 RASGEF1B RASGRP3 RASSF2 RASSF3 RASSF5 RASSF8 RB1 RBBP6 RBFOX2 RBM14-RBM4 RBM24 RBM38 RBM47 RBMS2 RBP1 RBPMS RCAN2 RCAN3 RCBTB2 RCE1 RCOR2 RCSD1 RDH13 REEP3 RELN RETREG3 RFTN2 RFX8 RGCC RGL1 RGMB RGS14 RGS3 RHAG RHNO1 RHOB RHOJ RILPL2 RIN2 RIPOR3 RNASE1 RNF103 RNF125 RNF144A RNF149 RNF19A RNF24 ROBO4 ROPN1L RPF2 RPL39L RPP25L RPS10-NUDT3 RPS29 RPS6KA2 RPSA2 RPTOR RRAGA RRP8 RTL8C RTN1 RTN4 RUNX1 RYBP S100A10 S100A11 S100A13 S100A3 S100A4 S1PR1 SALL1 SALL2 SAMD4A SAMSN1 SANBR SAPCD2 SARDH SAV1 SCGN SCHIP1 SCLY SCML1 SCN3B SDSL SEC14L1 SEC23A SEL1L3 SELE SELENBP1 SELENOP SELP SEMA3G SEMA4D SEMA6A SEMA6B SEMA6C SEMA6D SEPTIN10 SEPTIN4 SEPTIN6 SERAC1 SERF2 SERINC2 SERPINB3 SERPINB4 SERPINB8 SERTAD3 SETBP1 SETMAR SF3B5 SFRP1 SGCB SGCE SGK1 SGK3 SGPL1 SGPP1 SGSM2 SH2D2A SH2D3C SH3BP1 SH3GL3 SHANK1 SHE SHISA9 SIAH1 SIAH2 SIGMAR1 SIPA1L2 SLC12A2 SLC12A7 SLC16A10 SLC16A13 SLC16A9 SLC18A2 SLC18B1 SLC25A10 SLC25A12 SLC25A16 SLC25A23 SLC26A2 SLC27A2 SLC35G2 SLC37A1 SLC37A4 SLC38A5 SLC38A9 SLC40A1 SLC46A3 SLC48A1 SLC66A3 SLC6A8 SLC6A9 SLC7A5 SLC7A7 SLC8A3 SLFN13 SLFN14 SLFN5 SMAD1 SMAD6 SMAGP SMIM14 SMYD3 SNAI1 SNAI2 SNN SNTB1 SNTB2 SNX21 SNX22 SNX25 SNX3 SNX7 SOAT1 SORBS2 SORBS3 SOWAHC SOX11 SOX17 SOX18 SOX4 SOX7 SP100 SPARC SPI1 SPIN4 SPINK5 SPINT2 SPN SPOCK2 SPON1 SPP1 SPR SPRY4 SPTAN1 SPTB SPTBN5 SPTSSA SRGAP1 SRGAP2B SRGAP2C SRPX SSBP2 SSR3 SSX2IP ST3GAL6 ST8SIA4 STAC STAR STARD13 STARD3NL STAT1 STEAP1 STIM2 STK26 STMN3 STMP1 STRA6 SULF2 SULT1C4 SURF2 SVIL SYMPK SYNE1 SYNM SYNPO SYT1 SYT11 SYT17 SYTL4 TAC3 TAF4B TANC2 TANGO6 TASOR2 TAX1BP3 TBC1D19 TBX20 TBXA2R TCEAL5 TCF4 TCF7L1 TCIM TCN2 TEAD1 TEAD3 TEC TENT5B TENT5C TESC TFB2M TFRC TGFBR2 TGFBR3 THBD THOP1 THSD1 THY1 TIGAR TIMM13 TIMM44 TIMM8A TIMP2 TIPE1 TJP1 TKFC TLCD2 TLE1 TLNRD1 TLR4 TM2D2 TM4SF1 TM4SF18 TMBIM4 TMC7 TMCO4 TMEFF1 TMEM121B TMEM154 TMEM156 TMEM163 TMEM177 TMEM178A TMEM183A TMEM200B TMEM204 TMEM233 TMEM243 TMEM255B TMEM26 TMEM263 TMEM35A TMEM40 TMEM51 TMEM63B TMEM65 TMEM68 TMEM88 TMEM9 TMOD1 TMOD2 TMPRSS11E TMSB10 TMSB4X TMT1A TNFAIP1 TNFAIP2 TNFAIP3 TNFRSF11A TNFRSF11B TNFSF10 TNIK TNK2 TNNT1 TNS3 TOM1L1 TOP1MT TOP6BL TOPORS TOR3A TP53I11 TP53INP1 TP53INP2 TRAM1 TRANK1 TRAP1 TREML2 TRIM10 TRIM2 TRIM21 TRIM47 TRMT2A TSC22D3 TSPAN13 TSPAN14 TSPAN15 TSPAN18 TSPAN32 TSR1 TTC12 TTC9 TTLL12 TUBA1A TUBA8 TUBB2A TUBB2B TUBB3 UACA UBALD2 UBE2A UBE2D1 UBE2J1 UBE2W UBL3 UBTD2 UBXN10 UCHL1 UCHL3 UNC13D UNC5B UNC5C UPK3BL1 URGCP UROD USP20 USP31 USP44 UTP14A VARS1 VAT1 VAV1 VCAN VEGFA VGLL4 VPS25 VRTN VSIG10 VWA8 VWDE VWF WAS WASF1 WDR12 WDR44 WDR81 WFS1 WNT11 WSCD1 WWTR1 XPC XPO5 XPR1 YAP1 YIPF1 YIPF4 YIPF5 YPEL2 YPEL5 ZAP70 ZBTB11 ZBTB46 ZBTB8A ZC2HC1A ZC3H12A ZC3H12C ZDBF2 ZDHHC13 ZDHHC14 ZDHHC18 ZDHHC2 ZDHHC21 ZFP36 ZFP36L2 ZFPM2 ZMYM1 ZNF18 ZNF358 ZNF366 ZNF385A ZNF417 ZNF432 ZNF433 ZNF485 ZNF516 ZNF551 ZNF589 ZNF608 ZNF629 ZNF7 ZNF808 ZNF827

Column: mmc2.xlsx-HEiG2posiSecD1ND_iG2posiSecD1DX-GENE_NAME
Caption: Data S1. Genes Differentially Expressed in iG2+/+ and iG2−/− HE, Non-HE, and CD43+ Cells
Genes (1388): A2M ABCA1 ABCA5 ABCC4 ABHD2 ABI3 ABL2 ABLIM3 ABRACL ABTB2 ACAD11 ACAP1 ACO2 ACSF3 ACSS3 ACVR2A ACVRL1 ACY1 ADAM12 ADAM19 ADAMTS1 ADAMTS3 ADAMTS4 ADAMTS9 ADCY7 ADD2 ADD3 ADGRE2 ADGRF5 ADGRL2 ADGRL4 ADM ADORA1 ADPRS ADRA2A AFAP1L1 AFF1 AGAP1 AGER AGFG2 AGPAT2 AGTRAP AHI1 AHR AIF1 AKR1C1 AKTIP ALDH2 ALDH4A1 ALG6 ALG9 ALOX15 AMMECR1 AMOT AMOTL1 AMT ANGPT2 ANGPTL2 ANKRD1 ANKRD18B ANO4 ANXA2 AP1S2 AP3S1 APBB2 APCDD1 APH1B APLN APLNR APOBEC3B APOBEC3C APOBEC3G APOE APOLD1 AQP1 ARAP1 ARF5 ARFIP2 ARHGAP12 ARHGAP26 ARHGAP28 ARHGAP29 ARHGAP45 ARHGEF15 ARHGEF17 ARHGEF25 ARHGEF26 ARHGEF6 ARL4C ARRDC2 ARRDC4 ART4 ASB13 ASIC1 ASIC4 ASMTL ATF3 ATF7 ATIC ATP11C ATP1B1 ATP2A3 ATP2B4 ATP6V0E1 ATP8B1 AUTS2 AXIN1 AXL B3GALNT1 B4GALT1 B4GALT5 B9D1 BAALC BASP1 BCL10 BCL2 BCL6B BDH1 BEX1 BEX2 BIN3 BLCAP BLOC1S3 BLTP3A BMP4 BMP6 BMPER BMPR2 BRCA1 BRI3 BST1 BTBD3 BTG1 BTK C4A CALB2 CALCRL CALHM4 CALHM5 CALM1 CAMK2D CAMSAP2 CARHSP1 CARMIL1 CASK CASZ1 CAV1 CAV2 CAVIN3 CBFA2T3 CBL CBLN1 CBS CCDC18 CCDC28B CCDC57 CCDC66 CCDC69 CCDC71L CCDC74A CCDC80 CCDC85A CCDC85B CCDC86 CCN1 CCN2 CCNG2 CCNJL CCNYL1 CCR4 CCRL2 CD200 CD200R1 CD226 CD300LG CD33 CD34 CD40 CD59 CD9 CD93 CD99 CDC42EP4 CDC50A CDH11 CDH13 CDH2 CDK17 CDK2AP1 CDK3 CDS2 CEACAM21 CENPF CEP112 CES1 CFAP45 CGN CHAF1B CHST1 CHST12 CHST15 CHST3 CHST7 CHST9 CKB CLCN7 CLDN10 CLDN5 CLDN7 CLDND1 CLEC14A CLEC1A CLEC1B CLIC4 CLIP3 CLOCK CLU CLUH CMTM3 CNEP1R1 CNIH3 CNKSR3 CNPY4 COA7 COG1 COL13A1 COL15A1 COL1A1 COL5A2 COL6A3 COLEC10 COLEC12 COLGALT1 COQ9 CORO7 CORO7-PAM16 COX8A CPEB2 CPED1 CPM CPQ CPT1C CPVL CPXM2 CRACR2A CREG1 CRIM1 CRMP1 CRTAC1 CRYM CSGALNACT1 CSTB CTHRC1 CTNNBIP1 CXCL5 CXCR4 CYC1 CYFIP2 CYP2R1 DCBLD1 DCLK2 DDIT4 DDR1 DDX49 DEF6 DEGS1 DENND2A DENND2B DENND3 DERL2 DGKB DHRS4L2 DHX30 DHX35 DIAPH2 DIO3 DISC1 DKK3 DLC1 DLG4 DLGAP4 DLL4 DNAAF4 DNAJA3 DNAJB2 DNAJB5 DNPH1 DOCK11 DOCK2 DOCK4 DOCK6 DOCK9 DOK1 DPF3 DPH1 DPP7 DPPA4 DPYSL2 DRAM2 DSC2 DSP DUSP1 DUSP18 DUSP4 DUSP5 DUSP6 DUSP7 DYRK4 ECM1 ECSCR ECSIT EDIL3 EDN1 EEF2 EEF2KMT EFCAB14 EFHC2 EFNA1 EFNB2 EGFLAM EGLN1 EGLN3 EGR1 EHBP1L1 EHD4 EIF2D ELF4 ELFN1 ELK3 ELL2 EMB EMCN EMILIN1 EML2 EMP1 EMX1 ENG ENO2 ENTPD1 EOGT EPAS1 EPB41L3 EPCAM EPHB1 EPHX2 EPPIN ERCC6L2 ERG ERGIC1 ERRFI1 ESM1 ETFB ETFBKMT ETS1 ETS2 ETV5 EVA1A EXOC6B EXOSC4 EXOSC5 EXOSC6 F3 F8A1 FAABTP FAH FAM107B FAM110A FAM117A FAM124B FAM162A FAM174B FAM184A FAM20B FAM20C FAM216A FAM219A FAM219B FAM234B FAM89A FAM8A1 FAN1 FARP1 FARSA FBF1 FBLIM1 FBLN2 FBXL7 FBXO33 FCER1G FCHO2 FCN3 FDX1 FDXR FEZ1 FGD4 FGF12 FGF13 FGFBP3 FGFR3 FGFR4 FHIP2A FHL2 FIBIN FILIP1 FKBP1A FLRT3 FMNL2 FN1 FNBP1 FOXC1 FOXP4 FRMD3 FRMD6 FXYD6 FYRD1 FZD4 FZD5 FZD6 G6PD GAB1 GABARAPL1 GABRQ GAD1 GALC GALNT10 GALNT18 GALNT5 GAP43 GAPT GARIN1B GARRE1 GART GAS2L3 GASK1B GATA1 GATA2 GATA6 GBGT1 GBP4 GCDH GCH1 GDPD5 GEMIN4 GFI1 GFI1B GIMAP4 GIMAP6 GIMAP8 GINS2 GIPR GJA1 GJA4 GLB1L2 GLP1R GNA14 GNG2 GOLGA6L10 GOLT1B GOT1 GP1BA GPC6 GPM6B GPR161 GPR4 GPR75 GPRASP1 GPX1 GPX8 GRAP2 GRB10 GRIK5 GRK5 GRK6 GSDMD GSE1 GSN GSPT2 GSS GSTA2 GSTM4 GSTZ1 GTF2H2 GTF2H2C GTF2IRD1 GTPBP1 GTPBP8 GULP1 GYPA GYPE GZMA HBE1 HBEGF HDAC9 HDDC2 HDDC3 HEBP1 HECA HECW2 HERPUD1 HERPUD2 HEY1 HEY2 HGSNAT HINT1 HIP1R HLA-DPB1 HLTF HLX HMGA2 HMMR HNRNPH2 HOMER3 HOOK3 HOPX HPGD HS3ST1 HS6ST1 HS6ST2 HSPA12B HSPA9 HSPB1 HSPB8 HSPG2 HTRA1 HUNK HVCN1 IARS1 ICAM3 ID1 ID3 IDS IFFO2 IFI16 IFITM1 IFT74 IGFBP1 IGFBP3 IGFBP5 IGFBP6 IGSF3 IKZF1 IL17RA IL17RD IL27RA IL32 IL3RA ILDR2 IMPDH1 INKA2 INPP1 INPP5A INSYN2B INVS IPO4 IQSEC2 IRF2 ISOC2 ISYNA1 ITGA1 ITGA2 ITGA2B ITGA6 ITGAV ITGB3 ITM2B ITPR1 ITPRIPL2 JADE2 JAG1 JAG2 JAKMIP2 JAZF1 JCAD JRK JUN KANK1 KANK3 KBTBD11 KCNA5 KCNA6 KCNC4 KCNH2 KCNJ2 KCNN2 KDELR2 KDM7A KEL KHK KIAA1217 KIF26A KIF5C KIF7 KIFC3 KITLG KL KLC4 KLF1 KLF11 KLF2 KLF5 KLF6 KLF7 KLHL23 KLHL24 KLHL3 KLHL4 KNSTRN KRABD3 KRI1 KRTCAP2 LAMA1 LAMA4 LAMA5 LAMP2 LAP3 LAPTM4A LBH LCLAT1 LCORL LDB2 LDLRAD2 LEF1 LEMD2 LEPROTL1 LFNG LGALS1 LGMN LIFR LIMCH1 LIPG LMO4 LONP1 LPAR6 LPL LPP LRATD1 LRIG3 LRP11 LRP5 LRRC4 LRRC4B LRRC70 LRRC8C LRRCC1 LRRN2 LSR LXN LY6E LY6G6D LY6G6F LYPLA1 MAF MAML2 MAMLD1 MAN1C1 MAP1A MAP1B MAP2K1 MAP2K6 MAP3K5 MAP4K3 MAPK1 MAPK11 MAPKAPK3 MAPRE2 MAPRE3 MARCHF4 MARCKS MARCKSL1 MAST4 MBNL2 MBP MCCC1 MCM2 MCM6 MDFI MDK MECOM MED11 MEF2C MEX3C MEX3D MFAP2 MFSD2A MGAT3 MGAT5B MGST3 MICAL2 MID1 MIDEAS MIF MIGA1 MITF MLANA MLF1 MLLT11 MLLT3 MMP1 MMP15 MMRN2 MND1 MNS1 MPST MPZL1 MRAP2 MRI1 MRPL12 MRPL14 MRPL16 MRPL2 MRPL21 MRPL23 MRPS25 MRPS31 MRPS9 MSANTD2 MSMO1 MSRB3 MT2A MTHFD1 MTHFD2 MTHFD2L MTIF2 MTMR6 MTMR9 MTPN MYADM MYB MYBBP1A MYC MYCL MYH6 MYL4 MYLK3 MYO10 MYO18B MYO19 MYO1B MYO1D MYO1E MYO6 MYO7A MYOG MYORG MYOZ2 MYRF N4BP3 NAA30 NANOS1 NAP1L3 NAP1L5 NBPF10 NBPF4 NCALD NCAPD3 NCR3LG1 NDFIP1 NDN NDRG1 NDST1 NECTIN3 NEK3 NEO1 NEXN NFATC1 NFATC4 NFE2 NFIB NFKB2 NHERF2 NHSL1 NIBAN2 NID2 NIPA1 NIPSNAP3B NIT2 NLGN4X NME1-NME2 NMRK1 NNAT NOB1 NOD1 NOLC1 NOP14 NOP16 NOS2 NOSTRIN NOTCH4 NOX4 NPC2 NPDC1 NPR2 NPTN NQO1 NR2F2 NR5A2 NRARP NRAS NRCAM NREP NRG1 NRGN NRP1 NT5E NTRK1 NTS NUP210 NXF3 OAZ2 OBSCN OBSL1 ODC1 OIT3 OLFM2 OLFML3 OPN5 OPTN OSBPL10 OSBPL6 OSTF1 OTUD1 OXNAD1 P2RX1 P3H2 P4HTM PA2G4 PABPC1L PABPC4 PAK6 PALD1 PALM2AKAP2 PARD3 PARD3B PARP1 PARP14 PBK PCBP4 PCDH1 PCDH12 PCDH17 PCDHB10 PCDHB14 PCDHB8 PCDHGB6 PCDHGB7 PCK2 PCYT1B PDE4B PDE8A PDGFB PDGFC PDGFD PDGFRB PDP1 PDZD2 PDZD8 PEG10 PERP PEX16 PFKFB2 PFKFB4 PGF PGM2L1 PHF10 PHLDB2 PIBF1 PIEZO2 PIK3CB PIM1 PIM3 PIP4K2C PKDCC PKIG PKMYT1 PLA2G3 PLA2G6 PLAU PLCB2 PLCB4 PLCL1 PLCL2 PLD1 PLEK2 PLEKHA1 PLEKHA4 PLEKHA7 PLEKHG1 PLEKHG3 PLK2 PLPP1 PLPP3 PLTP PLVAP PLXNA2 PMEPA1 PMP22 PNMA8A PNRC1 PODXL POLR1E POLR3B POLR3E PON2 POPDC1 POPDC3 PPAN PPARGC1B PPFIA3 PPFIBP2 PPM1H PPP1R13B PPP1R14C PRAG1 PRCC PRCP PRDM1 PRDX2 PREX1 PREX2 PRICKLE1 PRKAR1B PRKCA PRKCB PRKCD PRKCH PRKCQ PRND PRPF40B PRR13 PRSS23 PRUNE2 PSD4 PSMB10 PSME1 PTCD1 PTCHD4 PTGES2 PTGS1 PTK2B PTMS PTPDC1 PTPN13 PTPN6 PTPN7 PTPRK PTPRM PXDC1 QPCT RAB27B RAB2A RAB33B RAB3D RAB5B RABIF RABL2A RAC2 RAD50 RALA RALB RAMP2 RAPGEF1 RAPGEF2 RAPGEF4 RAPH1 RARG RASAL2 RASGEF1B RASGRP3 RASSF2 RASSF3 RASSF5 RASSF8 RB1 RBBP6 RBFOX2 RBM24 RBM38 RBM47 RBMS2 RBP1 RBPMS RCAN2 RCAN3 RCBTB2 RCE1 RCOR2 RCSD1 RDH13 REEP3 RELN RETREG3 RFTN2 RFX8 RGCC RGL1 RGMB RGS14 RGS3 RHAG RHNO1 RHOB RHOJ RILPL2 RIN2 RIPOR3 RNASE1 RNF103 RNF125 RNF144A RNF149 RNF19A RNF24 ROBO4 ROPN1L RPF2 RPL39L RPP25L RPS29 RPS6KA2 RPTOR RRAGA RRP8 RTL8C RTN1 RTN4 RUNX1 RYBP S100A10 S100A11 S100A13 S100A3 S100A4 S1PR1 SALL1 SALL2 SAMD4A SAMSN1 SANBR SAPCD2 SARDH SAV1 SCGN SCHIP1 SCLY SCML1 SCN3B SDSL SEC14L1 SEC23A SEL1L3 SELE SELENBP1 SELENOP SELP SEMA3G SEMA4D SEMA6A SEMA6B SEMA6C SEMA6D SEPTIN10 SEPTIN4 SEPTIN6 SERAC1 SERF2 SERINC2 SERPINB3 SERPINB4 SERPINB8 SERTAD3 SETBP1 SETMAR SF3B5 SFRP1 SGCB SGCE SGK1 SGK3 SGPL1 SGPP1 SGSM2 SH2D2A SH2D3C SH3BP1 SH3GL3 SHANK1 SHE SHISA9 SIAH1 SIAH2 SIGMAR1 SIPA1L2 SLC12A2 SLC12A7 SLC16A10 SLC16A13 SLC16A9 SLC18A2 SLC18B1 SLC25A10 SLC25A12 SLC25A16 SLC25A23 SLC26A2 SLC27A2 SLC35G2 SLC37A1 SLC37A4 SLC38A5 SLC38A9 SLC40A1 SLC46A3 SLC48A1 SLC66A3 SLC6A8 SLC6A9 SLC7A5 SLC7A7 SLC8A3 SLFN13 SLFN14 SLFN5 SMAD1 SMAD6 SMAGP SMIM14 SMYD3 SNAI1 SNAI2 SNN SNTB1 SNTB2 SNX21 SNX22 SNX25 SNX3 SNX7 SOAT1 SORBS2 SORBS3 SOWAHC SOX11 SOX17 SOX18 SOX4 SOX7 SP100 SPARC SPI1 SPIN4 SPINK5 SPINT2 SPN SPOCK2 SPON1 SPP1 SPR SPRY4 SPTAN1 SPTB SPTBN5 SPTSSA SRGAP1 SRPX SSBP2 SSR3 SSX2IP ST3GAL6 ST8SIA4 STAC STAR STARD13 STARD3NL STAT1 STEAP1 STIM2 STK26 STMN3 STRA6 SULF2 SULT1C4 SURF2 SVIL SYMPK SYNE1 SYNM SYNPO SYT1 SYT11 SYT17 SYTL4 TAC3 TAF4B TANC2 TANGO6 TASOR2 TAX1BP3 TBC1D19 TBX20 TBXA2R TCEAL5 TCF4 TCF7L1 TCN2 TEAD1 TEAD3 TEC TENT5B TENT5C TESC TFB2M TFRC TGFBR2 TGFBR3 THBD THOP1 THSD1 THY1 TIMM13 TIMM44 TIMM8A TIMP2 TIPE1 TJP1 TKFC TLCD2 TLE1 TLNRD1 TLR4 TM2D2 TM4SF1 TM4SF18 TMBIM4 TMC7 TMCO4 TMEFF1 TMEM121B TMEM154 TMEM156 TMEM163 TMEM177 TMEM178A TMEM183A TMEM200B TMEM204 TMEM233 TMEM243 TMEM255B TMEM26 TMEM35A TMEM40 TMEM51 TMEM63B TMEM65 TMEM68 TMEM88 TMEM9 TMOD1 TMOD2 TMPRSS11E TMSB10 TMSB4X TMT1A TNFAIP1 TNFAIP2 TNFAIP3 TNFRSF11A TNFRSF11B TNFSF10 TNIK TNK2 TNNT1 TNS3 TOM1L1 TOP1MT TOPORS TOR3A TP53I11 TP53INP1 TP53INP2 TRAM1 TRANK1 TRAP1 TREML2 TRIM10 TRIM2 TRIM21 TRIM47 TRMT2A TSC22D3 TSPAN13 TSPAN14 TSPAN15 TSPAN18 TSPAN32 TSR1 TTC12 TTC9 TTLL12 TUBA1A TUBA8 TUBB2A TUBB2B TUBB3 UACA UBALD2 UBE2A UBE2D1 UBE2J1 UBE2W UBL3 UBTD2 UBXN10 UCHL1 UCHL3 UNC13D UNC5B UNC5C UPK3BL1 URGCP UROD USP20 USP31 USP44 UTP14A VARS1 VAT1 VAV1 VCAN VEGFA VGLL4 VPS25 VRTN VSIG10 VWA8 VWDE VWF WAS WASF1 WDR12 WDR44 WDR81 WFS1 WNT11 WSCD1 WWTR1 XPC XPO5 XPR1 YAP1 YIPF1 YIPF4 YIPF5 YPEL2 YPEL5 ZAP70 ZBTB11 ZBTB46 ZBTB8A ZC2HC1A ZC3H12A ZC3H12C ZDBF2 ZDHHC13 ZDHHC14 ZDHHC18 ZDHHC2 ZDHHC21 ZFP36 ZFP36L2 ZFPM2 ZMYM1 ZNF18 ZNF358 ZNF366 ZNF385A ZNF417 ZNF432 ZNF433 ZNF485 ZNF516 ZNF551 ZNF589 ZNF608 ZNF629 ZNF7 ZNF808 ZNF827

Column: mmc2.xlsx-NonHE_iG2nega_iG2posi-ID
Caption: Data S1. Genes Differentially Expressed in iG2+/+ and iG2−/− HE, Non-HE, and CD43+ Cells
Genes (693): AATF ABCB6 ABCG2 ABHD14B ACAD9 ACCS ACE ACOT1 ACTC1 ADAM22 ADD2 ADGRG6 ADGRL2 AFP AGAP4 AGAP5 AGAP6 AGAP9 AGER AGO2 AHR AIP AJUBA AKAP17A AKR1C1 AKR1C2 ALDH1A1 ALDH1A3 ALG12 ALG6 ALG8 ALKBH7 AMDHD2 ANGPT2 ANKHD1 ANKHD1-EIF4EBP3 ANKRD12 ANLN ANTXR1 ANXA1 APLN APLNR APOA1 APOL2 APRT ARL13B ARMCX1 ARMCX5-GPRASP2 ARPC4-TTLL3 ARVCF ASL ATAD5 ATCAY ATP6V0B ATP6V0C ATPSCKMT AURKB AURKC AXL BBIP1 BCHE BCL2L11 BCL2L12 BFSP1 BIRC5 BLCAP BLVRA BMP10 BMP2 BMP4 BOD1L1 BRAT1 BST2 BTK BTN3A2 C12orf75 C1orf122 C5orf34 CA11 CABYR CACNG8 CADM1 CASP7 CBLN1 CCDC12 CCDC136 CCDC174 CCDC57 CCDC69 CCDC71 CCDC80 CCDC88C CCDC9 CCN2 CCND1 CCNJL CCT6B CCZ1B CDC45 CDK11A CDK11B CDK2AP1 CDKN2B CDKN2D CELSR3 CENPB CENPE CENPU CFAP263 CFAP45 CFAP53 CGNL1 CHAC2 CHAF1B CHD2 CHMP4A CHPF CHRM3 CHST6 CKB CLCN4 CLINT1 CLK3 CLN5 CMBL CMTM7 CNEP1R1 CNIH3 CNIH4 COCH COL1A1 COL25A1 COL2A1 COL3A1 COL9A3 COLEC10 COMMD4 COMMD9 COQ4 COQ7 COQ8A CORO6 CORO7 COX17 COX5A COX6A1 COX6B1 COX8A CREB5 CRIP2 CRTAC1 CSNK2B CTDSP1 CTSC CXCL1 CYP1B1 CYREN DAXX DBT DCAF5 DDI2 DDRGK1 DDX60 DDX60L DECR1 DENND1A DENND2D DEPTOR DIRAS1 DNAJC1 DNAJC25 DNAJC4 DNASE2 DNHD1 DRC11 DRC4 DTX3L DTYMK DUSP18 DUSP6 DYNC1I1 EBPL EDN1 EFCC1 EFEMP1 EGFLAM EHBP1L1 EHD3 EIF2AK2 EIF2B2 ELP6 EMC6 ENTPD7 EPCIP EPSTI1 ERCC1 ERICH1 ERRFI1 ETV2 F2RL1 FADS3 FAM168A FAM185A FAM217B FAM219A FAM241A FAM43A FAM50A FANCF FANCG FAT1 FBXL14 FBXL2 FBXO3 FCSK FGB FGF13 FGFR3 FILIP1 FIRRM FKBP1A FKBP1B FLNC FLRT3 FMC1-LUC7L2 FNBP4 FOXF1 FOXM1 FREM2 FUT3 GABRE GAS2L3 GATA2 GATD3 GBE1 GCH1 GDPD1 GFOD1 GIMAP7 GLIS2 GOLGA3 GOLGA4 GOLGA6L10 GOLGA8B GPC3 GPC4 GPD1L GPHRB GPR143 GPX1 GRAP2 GREB1 GRIP2 GRK3 GSDMB GSK3A GSTA4 GSTT2 GSTZ1 GTF2IRD1 H1-0 HAND1 HEBP2 HELLS HELZ2 HFM1 HID1 HLA-B HLA-DRB1 HLA-DRB5 HLTF HMBOX1 HMGA1 HMGA2 HOMER3 HOXB7 HOXB8 HRC HSD17B14 HTRA1 IBA57 ICOSLG ID2 IFI44 IFI44L IFI6 IFIH1 IFIT1 IFIT2 IFIT3 IFIT5 IFITM1 IFT56 IFTAP IGF2 IGFBP3 IGFBP5 IGFBP7 IGLON5 IL17RC IL1R1 IL32 ING4 INO80B IQCJ-SCHIP1 IQGAP2 IRF1 ISG15 ISYNA1 ITGA6 ITSN2 JMJD4 JMJD8 JOSD2 KCNC4 KIF17 KIF5C KLF4 KLHDC4 KLHDC8B KLHL23 KLHL36 KLHL6 KNOP1 KRI1 KRT18 KRT19 KRT8 L1TD1 LARP1B LETM1 LIMK2 LIN37 LIPG LOX LOXL1 LRRC4B LRRC70 LRRN1 LURAP1 LYSMD1 LZTFL1 MAN2A2 MAP7D3 MCEE MCHR1 MCM2 MCM7 MCU MEIS3 MFAP2 MFSD8 MICA MICOS10-NBL1 MIER2 MIF MINDY2 MLLT1 MLLT11 MPLKIP MPP3 MRPL41 MRPL47 MRPS28 MRPS5 MTERF2 MTPAP MUL1 MVP MX1 MYH14 MYH6 MYLIP MYO3A MYO7A MZF1 NAAA NBPF10 NBPF15 NCAPG NCKIPSD NCOR2 NDC80 NDE1 NDUFAB1 NDUFC2-KCTD14 NEDD8-MDP1 NES NEURL1B NFKB2 NINL NIPSNAP3A NKTR NLRP12 NME1 NNAT NNMT NOM1 NOMO3 NOP9 NOTCH2 NPHP3 NPIPB3 NR2F2 NRDE2 NREP NSF NSRP1 NT5E NUSAP1 NXF1 NYAP1 OAS1 OAS2 OAS3 OASL OBSCN OCIAD2 OGFR OPA3 OPN5 OPTN ORC3 OSER1 OTULIN OVCA2 P3H3 PABIR3 PARP11 PARP9 PBDC1 PCBP4 PCDHA11 PCDHB12 PCDHB2 PCDHGA10 PCDHGB4 PCLAF PCSK6 PDGFRA PDGFRB PDK2 PDLIM7 PDXDC1 PDXP PDZD8 PFDN2 PGAP2 PGF PGLS PHOSPHO2-KLHL23 PIGY PIN4 PITX2 PLAUR PLCD3 PLPP5 PLSCR3 PMF1-BGLAP PNRC1 POLG2 POLR3GL POLR3H PPDPF PPFIBP2 PPIG PPP1R15A PPP1R9B PRELID2 PREX2 PRKCZ PRR29 PRR5-ARHGAP8 PSAT1 PSMB8 PSME1 PTDSS2 PTGS1 PTTG1 PVR PXDC1 PYGL QNG1 RAD51 RAD51AP1 RAD9A RALY RAMP2 RAP1GAP2 RASGEF1A RBM14 RBM25 RBM48 RCN3 RCSD1 RENBP RFLNB RGPD2 RGPD4 RGPD5 RGPD6 RGS17 RIGI RIN1 RLIM RMI2 RNASEH2C RNF135 RNF168 ROGDI RP1L1 RP9 RPL17-C18orf32 RPL39 RPS17 RPUSD1 RRM2 RRP8 RSPO3 RSRC1 RTN3 RTN4IP1 S100A11 S100A4 SACK1D SAMD4A SAP30 SAT1 SATB1 SCAND1 SCN9A SDC2 SDF2L1 SEC14L1 SELL SEMA3A SEMA3G SEMA6C SEPTIN5 SERINC2 SERPINB1 SERPINB8 SETBP1 SETMAR SGK1 SH2D4B SH3BGRL2 SH3BGRL3 SKAP2 SLC19A1 SLC24A1 SLC40A1 SLC46A3 SLC5A12 SLC61A1 SLC7A5 SLC9A5 SLCO1A2 SLCO2B1 SLIT2 SLITRK4 SLITRK6 SMARCD1 SMPDL3A SOCS2 SP100 SP5 SPATA33 SPEF2 SPEN SPINDOC SPINK5 SPOCK3 SRD5A3 SRGAP2B SRPX2 SRSF11 SRSF4 SSBP4 STAT1 STK36 STMP1 SULT4A1 SUMF1 SUPT5H SUPV3L1 SYNPO SYTL4 TAF1D TAF9B TAP1 TAP2 TARBP2 TAX1BP3 TBC1D4 TBC1D7 TBCB TBXA2R TCEAL2 TCEAL3 TCEAL4 TCEAL5 TCTA TGFBI THBS1 THBS4 TIAM2 TIMM8B TIMP2 TLCD2 TMEM100 TMEM115 TMEM204 TMEM218 TMEM223 TMEM63B TMF1 TMT1A TMX2 TNFSF9 TOE1 TOGARAM1 TPBG TPM1 TRDN TRIM14 TRIM16 TRIM22 TRIM25 TRIM32 TRIM34 TRMO TRMT13 TSFM TSKU TSPAN12 TSPO TSR2 TTC29 TTR TUSC2 TUT7 TYMP UBE2D1 UBE2L6 UPF2 UQCC3 URB1 UROS UTY VCF2 WDR18 WDR86 WNT11 WNT5A ZBTB37 ZBTB42 ZBTB5 ZC3H12A ZC3H6 ZCRB1 ZDHHC8 ZEB1 ZFP2 ZMPSTE24 ZNF10 ZNF117 ZNF121 ZNF133 ZNF236 ZNF248 ZNF346 ZNF417 ZNF428 ZNF445 ZNF468 ZNF593 ZNF622 ZNF665 ZNF696 ZNF76 ZNF763 ZNF772 ZNF813 ZNF814 ZNF841 ZNFX1 ZNG1E ZNG1F ZNRD2 ZRSR2 ZXDC ZZEF1

Column: mmc2.xlsx-NonHE_iG2nega_iG2posi-GENE_NAME
Caption: Data S1. Genes Differentially Expressed in iG2+/+ and iG2−/− HE, Non-HE, and CD43+ Cells
Genes (657): AATF ABCB6 ABCG2 ABHD14B ACAD9 ACCS ACE ACOT1 ACTC1 ADAM22 ADD2 ADGRG6 ADGRL2 AFP AGAP4 AGAP5 AGAP6 AGAP9 AGER AGO2 AHR AIP AJUBA AKAP17A AKR1C1 AKR1C2 ALDH1A1 ALDH1A3 ALG12 ALG6 ALG8 ALKBH7 AMDHD2 ANGPT2 ANKHD1 ANKRD12 ANLN ANTXR1 ANXA1 APLN APLNR APOA1 APOL2 APRT ARL13B ARMCX1 ARVCF ASL ATAD5 ATCAY ATP6V0B ATP6V0C ATPSCKMT AURKB AURKC AXL BBIP1 BCHE BCL2L11 BCL2L12 BFSP1 BIRC5 BLCAP BLVRA BMP10 BMP2 BMP4 BOD1L1 BRAT1 BST2 BTK BTN3A2 CA11 CABYR CACNG8 CADM1 CASP7 CBLN1 CCDC12 CCDC136 CCDC174 CCDC57 CCDC69 CCDC71 CCDC80 CCDC88C CCDC9 CCN2 CCND1 CCNJL CCT6B CCZ1B CDC45 CDK11A CDK2AP1 CDKN2B CDKN2D CELSR3 CENPB CENPE CENPU CFAP263 CFAP45 CFAP53 CGNL1 CHAC2 CHAF1B CHD2 CHMP4A CHPF CHRM3 CHST6 CKB CLCN4 CLINT1 CLK3 CLN5 CMBL CMTM7 CNEP1R1 CNIH3 CNIH4 COCH COL1A1 COL25A1 COL2A1 COL3A1 COL9A3 COLEC10 COMMD4 COMMD9 COQ4 COQ7 COQ8A CORO6 CORO7 COX17 COX5A COX6A1 COX6B1 COX8A CREB5 CRIP2 CRTAC1 CSNK2B CTDSP1 CTSC CXCL1 CYP1B1 DAXX DBT DDI2 DDRGK1 DDX60 DDX60L DECR1 DENND1A DENND2D DEPTOR DIRAS1 DNAJC1 DNAJC25 DNAJC4 DNASE2 DNHD1 DRC11 DRC4 DTX3L DTYMK DUSP18 DUSP6 DYNC1I1 EBPL EDN1 EFCC1 EFEMP1 EGFLAM EHBP1L1 EHD3 EIF2AK2 EIF2B2 ELP6 EMC6 ENTPD7 EPSTI1 ERCC1 ERICH1 ERRFI1 ETV2 F2RL1 FADS3 FAM168A FAM185A FAM217B FAM219A FAM43A FAM50A FANCF FANCG FAT1 FBXL14 FBXL2 FBXO3 FCSK FGB FGF13 FGFR3 FILIP1 FKBP1A FKBP1B FLNC FLRT3 FNBP4 FOXF1 FOXM1 FREM2 FUT3 GABRE GAS2L3 GATA2 GBE1 GCH1 GDPD1 GFOD1 GIMAP7 GLIS2 GOLGA3 GOLGA4 GOLGA6L10 GOLGA8B GPC3 GPC4 GPD1L GPHRB GPR143 GPX1 GRAP2 GREB1 GRK3 GSDMB GSK3A GSTA4 GSTT2 GSTZ1 GTF2IRD1 H1-0 HAND1 HEBP2 HELLS HELZ2 HFM1 HID1 HLA-B HLA-DRB1 HLA-DRB5 HLTF HMBOX1 HMGA1 HMGA2 HOMER3 HOXB7 HOXB8 HRC HSD17B14 HTRA1 IBA57 ICOSLG ID2 IFI44 IFI44L IFI6 IFIH1 IFIT1 IFIT2 IFIT3 IFIT5 IFITM1 IFT56 IGF2 IGFBP3 IGFBP5 IGFBP7 IGLON5 IL17RC IL1R1 IL32 ING4 INO80B IQGAP2 IRF1 ISG15 ISYNA1 ITGA6 ITSN2 JMJD4 JMJD8 JOSD2 KCNC4 KIF17 KIF5C KLF4 KLHDC4 KLHDC8B KLHL23 KLHL36 KLHL6 KRI1 KRT18 KRT19 KRT8 L1TD1 LARP1B LETM1 LIMK2 LIPG LOX LOXL1 LRRC4B LRRC70 LRRN1 LURAP1 LYSMD1 LZTFL1 MAN2A2 MAP7D3 MCEE MCHR1 MCM2 MCM7 MCU MEIS3 MFAP2 MFSD8 MICA MIER2 MIF MINDY2 MLLT1 MLLT11 MPLKIP MPP3 MRPL41 MRPL47 MRPS28 MRPS5 MTERF2 MTPAP MUL1 MVP MX1 MYH14 MYH6 MYLIP MYO3A MYO7A MZF1 NAAA NBPF10 NBPF15 NCAPG NCKIPSD NCOR2 NDC80 NDE1 NDUFAB1 NDUFC2-KCTD14 NES NEURL1B NFKB2 NINL NIPSNAP3A NKTR NLRP12 NME1 NNAT NNMT NOM1 NOMO3 NOP9 NOTCH2 NPHP3 NR2F2 NRDE2 NREP NSF NSRP1 NT5E NUSAP1 NXF1 NYAP1 OAS1 OAS2 OAS3 OASL OBSCN OCIAD2 OGFR OPA3 OPN5 OPTN ORC3 OTULIN OVCA2 P3H3 PABIR3 PARP11 PARP9 PBDC1 PCBP4 PCDHA11 PCDHB12 PCDHB2 PCDHGA10 PCDHGB4 PCLAF PCSK6 PDGFRA PDGFRB PDK2 PDLIM7 PDXDC1 PDXP PDZD8 PFDN2 PGAP2 PGF PGLS PIGY PIN4 PITX2 PLAUR PLCD3 PLPP5 PLSCR3 PMF1-BGLAP PNRC1 POLG2 POLR3GL POLR3H PPDPF PPFIBP2 PPIG PPP1R15A PPP1R9B PRELID2 PREX2 PRKCZ PSAT1 PSMB8 PSME1 PTDSS2 PTGS1 PTTG1 PVR PXDC1 PYGL RAD51 RAD51AP1 RAD9A RALY RAMP2 RAP1GAP2 RASGEF1A RBM14 RBM25 RBM48 RCN3 RCSD1 RENBP RFLNB RGPD2 RGPD4 RGPD5 RGS17 RIGI RIN1 RLIM RMI2 RNASEH2C RNF135 RNF168 ROGDI RP9 RPL39 RPS17 RPUSD1 RRM2 RRP8 RSPO3 RSRC1 RTN3 RTN4IP1 S100A11 S100A4 SACK1D SAMD4A SAP30 SAT1 SATB1 SCAND1 SCN9A SDC2 SDF2L1 SEC14L1 SELL SEMA3A SEMA3G SEMA6C SEPTIN5 SERINC2 SERPINB1 SERPINB8 SETBP1 SETMAR SGK1 SH2D4B SH3BGRL2 SH3BGRL3 SKAP2 SLC19A1 SLC24A1 SLC40A1 SLC46A3 SLC5A12 SLC61A1 SLC7A5 SLC9A5 SLCO1A2 SLCO2B1 SLIT2 SLITRK4 SLITRK6 SMARCD1 SMPDL3A SOCS2 SP100 SP5 SPEF2 SPEN SPINK5 SPOCK3 SRD5A3 SRPX2 SRSF11 SRSF4 SSBP4 STAT1 STK36 SULT4A1 SUMF1 SUPT5H SUPV3L1 SYNPO SYTL4 TAF1D TAF9B TAP1 TAP2 TARBP2 TAX1BP3 TBC1D4 TBC1D7 TBCB TBXA2R TCEAL2 TCEAL3 TCEAL4 TCEAL5 TCTA TGFBI THBS1 THBS4 TIAM2 TIMM8B TIMP2 TLCD2 TMEM100 TMEM115 TMEM204 TMEM218 TMEM223 TMEM63B TMF1 TMT1A TMX2 TNFSF9 TOE1 TOGARAM1 TPBG TPM1 TRDN TRIM14 TRIM16 TRIM22 TRIM25 TRIM32 TRIM34 TRMT13 TSFM TSKU TSPAN12 TSPO TSR2 TTC29 TTR TUSC2 TUT7 TYMP UBE2D1 UBE2L6 UPF2 URB1 UROS UTY VCF2 WDR18 WDR86 WNT11 WNT5A ZBTB37 ZBTB42 ZBTB5 ZC3H12A ZC3H6 ZCRB1 ZDHHC8 ZEB1 ZFP2 ZMPSTE24 ZNF10 ZNF117 ZNF121 ZNF133 ZNF236 ZNF248 ZNF346 ZNF417 ZNF428 ZNF445 ZNF468 ZNF593 ZNF622 ZNF665 ZNF696 ZNF76 ZNF763 ZNF772 ZNF813 ZNF814 ZNF841 ZNFX1 ZNG1E ZNG1F ZNRD2 ZRSR2 ZXDC ZZEF1
